Paper: PMC5056967
Gene lists read by software from the paper's tables and supplementary files (Rummagene). Names were converted to human gene symbols, whatever the organism studied; row order is not kept.

Column: bcj201672a.nxml--Gene
Caption: in myeloma at a significant rate. We found 14 significantly mutated genes in MM (**Table 1**)  Significant genes in myeloma from the MutSigCV2 algorithmKRASNRASTP53BRAFDIS3FAM46CPRKD2TRAF3PRDM1ATP13A4IRF4INTS12MAXPDE1B
Genes (14): ATP13A4, BRAF, DIS3, INTS12, IRF4, KRAS, MAX, NRAS, PDE1B, PRDM1, PRKD2, TENT5C, TP53, TRAF3
